Paper: PMC7448337
Source: Rummagene, which extracts columns of genes from supplementary tables. Genes are given as human symbols even where the study used another organism, and not in the table's order.

Column: 13023_2020_1508_MOESM1_ESM.docx-0-DFNB1A
Caption: Additional file 1. Supplementary file – table 1_ genes included in the virtual gene panel for early/prelingual hearing loss
Genes (59): ADCY1 AIFM1 BSND CABP2 CIB2 CLDN14 CLIC5 COL11A2 COL4A6 DCDC2 ELMOD3 EPS8L2 ESPN GJB6 GPSM2 GRXCR1 GRXCR2 HGF ILDR1 KARS1 LOXHD1 LRTOMT MARVELD2 MET MSRB3 MYO15A MYO3A MYO6 MYO7A NARS2 OTOA OTOF OTOG PCDH15 PDZD7 PJVK PNPT1 POU3F4 PPIP5K2 PTPRQ RDX RIPOR2 S1PR2 SERPINB6 SLC22A4 SLC26A4 SLC26A5 SLITRK6 SMPX STRC SYNE4 TBC1D24 TECTA TMEM132E TPRN TRIOBP TSPEAR USH1C WHRN

Column: 13023_2020_1508_MOESM1_ESM.docx-0-GJB2
Caption: Additional file 1. Supplementary file – table 1_ genes included in the virtual gene panel for early/prelingual hearing loss
Genes (81): ADCY1 AIFM1 BDP1 BSND CABP2 CDC14A CDH23 CEACAM16 CIB2 CLDN14 CLDN9 CLIC5 CLPP COL11A2 COL4A6 DCDC2 ELMOD3 EPS8 EPS8L2 ESPN ESRP1 ESRRB GAB1 GIPC3 GJB6 GPSM2 GRAP GRXCR1 GRXCR2 HGF ILDR1 KARS1 LHFPL5 LOXHD1 LRTOMT MARVELD2 MET MPZL2 MSRB3 MYO15A MYO3A MYO6 MYO7A NARS2 OTOA OTOF OTOG OTOGL PCDH15 PDZD7 PJVK PNPT1 POU3F4 PPIP5K2 PRPS1 PTPRQ RDX RIPOR2 ROR1 S1PR2 SERPINB6 SLC22A4 SLC26A4 SLC26A5 SLITRK6 SMPX SPNS2 STRC SYNE4 TBC1D24 TECTA TMC1 TMEM132E TMIE TMPRSS3 TPRN TRIOBP TSPEAR USH1C WBP2 WHRN
